Gene lists read by software from the paper's tables and supplementary files (Rummagene). Names were converted to human gene symbols, whatever the organism studied; row order is not kept.

Genes (1747): AARS1, AARS2, AATF, ABAT, ABCB10, ABCC1, ABHD13, ABHD14A-ACY1, ABHD5, ABL1, ABRAXAS2, ABTB2, ACAA2, ACACB, ACAD11, ACBD3, ACBD6, ACOT1, ACOX2, ACTA2, ACTR10, ADA, ADAMTS1, ADAMTS20, ADAP1, ADAT2, ADNP2, ADORA2B, ADSS2, AFG3L2, AGAP5, AGAP9, AGGF1, AGRN, AHCTF1, AHR, AIMP2, AKAP11, AKAP7, AKIRIN2, AKR1B1, ALDOB, ALG10B, ALKBH1, ALKBH5, ALOX12, AMFR, AMY2B, ANAPC16, ANGEL1, ANK1, ANK3, ANKHD1-EIF4EBP3, ANKIB1, ANKRA2, ANKRD18B, ANKRD52, ANP32A, ANP32B, APBA1, APC, APLN, APOBEC3G, ARF4, ARFGEF1, ARFGEF2, ARG2, ARGFX, ARGLU1, ARHGAP1, ARHGAP11B, ARHGAP23, ARHGAP27, ARHGAP42, ARID3A, ARID4B, ARL14EP, ARL17A, ARL17B, ARL3, ARL5A, ARL5B, ARL6IP5, ARMCX5-GPRASP2, ARPC1B, ARPC3, ARPIN-AP3S2, ARRDC3, ARSD, ARSG, ASB1, ASF1A, ASF1B, ASMT, ASNSD1, ASXL2, ATAD5, ATG14, ATG2B, ATOX1, ATP13A3, ATP1B1, ATP5PO, ATP6V0E1, ATP6V1B2, ATP6V1D, ATP6V1G1, ATR, AUNIP, B3GALT5, B3GNT2, B4GALT5, BAZ1B, BCAS2, BCCIP, BCKDHA, BCL10, BCL2L13, BCL2L2-PABPN1, BDH2, BET1, BFAR, BFSP1, BICRA, BIVM-ERCC5, BLTP1, BLTP2, BLTP3A, BMP8A, BMPR1B, BMS1, BMX, BOD1L1, BOK, BOLA2, BOP1, BPNT2, BRCA2, BRD10, BRIP1, BRK1, BST1, BTAF1, BTBD3, BUB1B, BYSL, C11orf24, C11orf58, C17orf75, C19orf81, C1S, C1orf105, C1orf50, C2orf42, C2orf69, C2orf78, C3orf38, C3orf49, C4orf51, C5orf15, C5orf34, C6orf132, C6orf163, C6orf58, C6orf62, C7orf25, C8orf76, C9orf57, CA2, CA5B, CABLES2, CACHD1, CACNA2D1, CALM2, CAMSAP1, CAND1, CAPN7, CASTOR2, CBR4, CBX5, CCDC127, CCDC169-SOHLH2, CCDC175, CCDC18, CCDC181, CCDC33, CCDC34, CCDC38, CCDC60, CCDC73, CCDC86, CCDC91, CCDC97, CCND1, CCND2, CCNK, CCR6, CCS, CCZ1, CD2AP, CD81, CDC123, CDC23, CDC26, CDC34, CDC37, CDC37L1, CDC40, CDC42BPB, CDC42BPG, CDC42EP1, CDC5L, CDC6, CDC73, CDH2, CDH8, CDIN1, CDR2, CDR2L, CEBPZ, CELF6, CELSR3, CENPF, CENPQ, CENPV, CENPW, CEP295, CEP76, CERK, CETN3, CFAP206, CFAP90, CFAP97, CFHR1, CFHR4, CGAS, CGN, CHAF1A, CHAF1B, CHD1, CHD2, CHD7, CHD9, CHEK1, CHIC2, CHMP4B, CHMP4C, CHST10, CHST3, CHST7, CHSY1, CHUK, CIP2A, CISD1, CISD2, CKAP4, CLDND1, CLMP, CLN5, CLN8, CLNS1A, CLTRN, CMBL, CMC1, CMC2, CMIP, CMTM6, CMTR1, CNOT11, COA5, COA7, COA8, COG8, COIL, COL18A1, COL21A1, COL27A1, COL5A2, COL7A1, COMMD1, COMMD10, COMMD2, COMMD5, COQ3, COTL1, COX17, COX19, COX5A, COX6B1, COX6C, COXFA4, CP, CPM, CPNE3, CPOX, CPSF2, CPT2, CRAMP1, CREG1, CRIPT, CRISPLD1, CRKL, CRLF2, CRNKL1, CRY1, CSNK1G2, CSNK2A2, CSRNP3, CSRP2, CSTA, CSTF3, CTNND1, CTR9, CTTNBP2, CUEDC2, CUX2, CWC15, CWF19L2, CXADR, CYB5B, CYP4V2, CYSTM1, DAD1, DAGLA, DAGLB, DARS2, DCAF12, DCAF8, DCAKD, DCLRE1C, DCTN6, DCUN1D1, DCUN1D3, DDA1, DDAH1, DDX18, DDX19A, DDX23, DDX27, DDX3X, DDX43, DDX46, DDX50, DEGS1, DENND11, DENND2C, DENND4B, DENND6A, DENR, DERL2, DEXI, DHODH, DHRS11, DHRS7B, DHTKD1, DHX15, DHX32, DHX37, DIP2C, DIPK1A, DISP1, DLG5, DNAH14, DNAJA2, DNAJB11, DNAJB4, DNAJC14, DNAJC15, DNAJC16, DNAJC25-GNG10, DNAJC5, DNAJC6, DNER, DNHD1, DNTTIP1, DPCD, DPH6, DPP9, DPPA2, DPY19L4, DPYSL4, DR1, DRAXIN, DRC9, DRG1, DSCC1, DSE, DST, DTD1, DTD2, DTWD2, DUSP14, DUSP16, DUSP5, DUSP8, DYNC1H1, DYNLL1, DYNLT2, DYRK4, E2F1, E2F7, EAPP, ECHS1, EDEM2, EEF2, EEFSEC, EEIG1, EEIG2, EFCAB14, EFNB2, EIF1AX, EIF2AK3, EIF2S1, EIF2S2, EIF2S3, EIF3CL, EIF3H, EIF4E2, EIF4EBP1, EIF4EBP2, EIF5B, EIPR1, ELAVL1, ELF2, ELK4, ELL2, ELMOD2, ELOA, EMB, EMC2, EMC7, EMG1, ENPP1, EP300, EPB41L4A, EPC2, EPCAM, EPHA1, EPHA2, ERCC6, ERG28, ERGIC1, ERH, ERI1, ERI2, ERICH1, ERN1, ERO1A, ERRFI1, ERV3-1, ESD, ESS2, ETAA1, ETS1, ETV3, ETV6, EXOC3, EXOSC5, EXT1, EXT2, F2R, F2RL1, F8, FADS3, FAF2, FAHD2A, FAHD2B, FAM110B, FAM117A, FAM156B, FAM168B, FAM169A, FAM171A1, FAM174A, FAM184B, FAM199X, FAM20C, FAM217A, FAM220A, FAM227B, FAM228B, FAM229B, FAM47E, FAM53B, FAM8A1, FAR1, FAR2, FAS, FASN, FASTKD5, FAT1, FBP2, FBRSL1, FBXL17, FBXL3, FBXL7, FBXO17, FBXO30, FBXO33, FBXO34, FBXO41, FBXO42, FBXO45, FBXW4, FDX1, FEM1B, FEM1C, FGD1, FGF18, FH, FHDC1, FKBP3, FKBP4, FLOT2, FLT1, FLVCR1, FNDC7, FNDC8, FOXN2, FOXO1, FRAS1, FRG1, FRRS1, FSBP, FSCN1, FSIP2, FUCA2, FUNDC1, FUNDC2, FURIN, FUT5, FXR2, FYCO1, FYN, FZR1, GALK2, GALNT13, GALNT17, GAN, GAPDHS, GARRE1, GATB, GBE1, GCA, GCNT7, GDF5, GET3, GGA2, GGACT, GGH, GGT1, GID4, GID8, GIGYF1, GINM1, GJB7, GLCCI1, GLDC, GLO1, GLRX5, GMCL1, GMDS, GMFB, GNAI3, GNAQ, GNB1L, GNL2, GNPNAT1, GNPTG, GOLGA5, GOLGA6A, GOLGA6B, GOLGA6C, GOLGA6D, GOLM1, GOLPH3, GOPC, GOT1, GPAT4, GPATCH1, GPATCH2, GPBP1L1, GPCPD1, GPHRB, GPLD1, GPN2, GPR135, GPR143, GPR87, GRK2, GRPR, GRWD1, GTF2A2, GTF2E1, GTF2H5, GTF3C6, GTPBP1, GUCA1B, H2AC6, H2BC12, H2BC5, HACD2, HACL1, HAPLN1, HAPSTR1, HBG2, HCFC1, HCN4, HDGF, HDIP1, HDLBP, HEATR1, HEATR5A, HEATR5B, HEBP2, HECTD1, HERC2, HFE, HIC2, HIF1AN, HIVEP1, HIVEP2, HK2, HLA-G, HMGXB3, HMOX1, HNRNPUL2, HPF1, HPRT1, HS3ST5, HS6ST1, HSCB, HSD17B11, HSD17B12, HSPA14, HTRA4, HUS1, HUWE1, IARS2, ICE1, IDE, IER3IP1, IFFO2, IFNA14, IFNGR2, IGF2BP3, IGFBP4, IGSF1, IGSF10, IGSF21, IGSF9B, IL17RB, INO80D, INSYN2A, IPMK, IPO5, IPO8, IPO9, IPPK, IQGAP1, IQSEC2, IRS1, IRS2, ISCA1, ISM1, ISOC1, ISY1-RAB43, ITGA5, ITGAE, ITGB5, ITM2B, IWS1, JAG1, JOSD1, KANK3, KANSL1, KATNIP, KBTBD2, KCNK5, KCNMB2, KCNMB4, KCTD5, KCTD8, KCTD9, KDF1, KDM3B, KDM4D, KDM7A, KGD4, KHDC1, KHDRBS1, KHSRP, KIAA1143, KIAA1671, KICS2, KIF11, KIF18A, KIF1C, KIF5B, KIF5C, KIFBP, KLC1, KLC4, KLF3, KLHDC2, KLHL11, KLHL15, KLHL23, KLHL25, KLHL26, KLHL42, KMT2D, KMT5A, KNOP1, KPNA5, LACTB, LACTB2, LANCL2, LAP3, LARP6, LEFTY1, LEPROTL1, LHFPL2, LIMD1, LIMS1, LLPH, LMAN1, LMAN2, LMTK2, LNP1, LONRF1, LOXL1, LPAR6, LPCAT1, LPP, LRP1, LRP4, LRPAP1, LRPPRC, LRRC1, LRRC37B, LRRC40, LRRC47, LRRC49, LRRC58, LRRC59, LRRC66, LRRFIP1, LRRN1, LRRN4, LSG1, LSM3, LTBP1, LTBP2, LTN1, LTV1, LUC7L2, LYRM2, MAGED1, MAK16, MAL2, MALSU1, MANEA, MAP2K1, MAP2K2, MAP3K1, MAP3K14, MAP3K19, MAPK1IP1L, MAPK6, MAPK8, MAPRE1, MASP2, MAU2, MB21D2, MBLAC2, MBTPS1, MCM3AP, MCM6, MCM9, MEA1, MED13, MED13L, MED14, MED17, MED9, MEMO1, METAP1, METTL14, METTL21A, METTL25, MEX3C, MFAP1, MFHAS1, MGMT, MIA3, MICALL1, MICU1, MICU2, MICU3, MIER2, MIMS2, MINAR2, MIOS, MIPEP, MIS18A, MIS18BP1, MITD1, MIX23, MKNK1, MLEC, MLLT1, MMACHC, MMADHC, MMD, MMP15, MMP24, MMUT, MOB1A, MOCOS, MORC2, MORC3, MOSPD2, MPHOSPH10, MPHOSPH6, MREG, MRM3, MRPL1, MRPL14, MRPL15, MRPL19, MRPL44, MRPS15, MRPS23, MRPS28, MRPS31, MRPS9, MRTO4, MSH3, MSN, MT1A, MTBP, MTDH, MTERF1, MTFMT, MTMR4, MTNR1B, MTOR, MUC19, MUL1, MYCBP, MYDGF, MYH9, MYO1D, MYOT, MZT1, N4BP1, N4BP3, NAA38, NACC1, NAIP, NAMPT, NANOGP8, NANP, NANS, NAT2, NBEAL1, NBPF10, NCBP1, NCBP3, NCK1, NCKAP5L, NCOA2, NCOA5, NDC80, NDUFA5, NDUFAB1, NDUFB9, NDUFS3, NDUFS4, NDUFS6, NDUFV2, NDUFV3, NEDD8-MDP1, NEK9, NELFB, NFE2L3, NFIL3, NFYB, NHLRC2, NINJ1, NIPAL1, NKIRAS1, NMNAT1, NOA1, NOC3L, NODAL, NOM1, NOMO1, NOP58, NOP9, NOPCHAP1, NOTCH1, NPAT, NPIPB3, NPIPB7, NPTX2, NR2F6, NRAS, NRL, NSUN3, NT5DC1, NT5DC3, NTS, NUAK1, NUAK2, NUCKS1, NUCLEOLIN, NUDC, NUDCD3, NUDT19, NUDT21, NUDT5, NUFIP1, NUP133, NUP188, NUP205, NUP210, NUP93, NUS1, NXN, OAZ2, OGFRL1, OIP5, ORAI1, OSBP, OSBPL11, OSBPL1A, OSER1, OTUD3, OTUD4, OTULIN, OTULINL, OXCT1, PA2G4, PABPC1L, PACSIN2, PADI3, PAK1IP1, PAK2, PALB2, PALD1, PAM16, PANK3, PAPPA, PAPSS1, PARD6B, PATJ, PBX1, PCBD2, PCBP2, PCDHA11, PCDHGA5, PCDHGA8, PCDHGB1, PCDHGB2, PCDHGC4, PCF11, PCGF2, PCIF1, PCNX2, PCNX4, PCSK5, PCSK7, PDAP1, PDCD11, PDCD7, PDCL, PDIA4, PDPK1, PDZD8, PEAK1, PECR, PELI1, PELI2, PELO, PERP, PEX13, PEX3, PFDN2, PFDN4, PFKFB2, PGAM5, PGRMC2, PHAX, PHB1, PHF5A, PHOSPHO2-KLHL23, PIAS4, PIEZO2, PIGC, PIK3CA, PIK3R1, PIK3R4, PILRB, PIN4, PIP4K2A, PIP4K2B, PIP4P2, PISD, PKD1L3, PKD2, PLAGL2, PLCB1, PLD6, PLEKHA1, PLEKHA3, PLEKHF2, PLEKHG4B, PLEKHH1, PLEKHM2, PLGRKT, PLK1, PLPBP, PLPP3, PLXNA1, PLXND1, PMPCB, PNKD, PNN, PNO1, PNPLA3, PNPT1, POLN, POLR1A, POLR1F, POLR2A, POLR2D, POLR3A, POM121, POM121C, POMGNT2, POMP, PON1, POR, POTEF, POTEI, POTEJ, POU6F1, PPA1, PPAT, PPCDC, PPID, PPIH, PPIL1, PPIL4, PPL, PPM1B, PPM1G, PPM1K, PPP1R15B, PPP1R2, PPP1R37, PPP2CA, PPP2CB, PPP2R5A, PPTC7, PRAG1, PRAP1, PRCC, PRCD, PRDM14, PRDX4, PRDX6, PREP, PRKAR1A, PRKCI, PRKG2, PRORP, PROSER1, PROSER2, PRPF19, PRPF8, PRR12, PRR14L, PRRC2B, PRRG4, PRSS12, PRSS50, PSAP, PSKH1, PSMA1, PSMB1, PSMB3, PSMD14, PSMD4, PSMD8, PSMG2, PSPC1, PSTK, PTCD1, PTCHD4, PTGFRN, PTGR1, PTK2B, PTP4A1, PTP4A2, PTPN4, PTPN9, PTS, PURB, PWP1, PWP2, PYGB, QRSL1, QSER1, R3HDM1, RAB11B, RAB12, RAB14, RAB1B, RAB20, RAB21, RAB22A, RAB25, RAB32, RAB33B, RAB39A, RAB3B, RAB9B, RABGEF1, RABIF, RABL3, RAD18, RAD21, RAD51B, RALA, RALGDS, RANBP9, RAP2A, RAPGEF5, RARA, RASA4, RASA4B, RAVER1, RAVER2, RB1, RBBP9, RBM4, RBM43, RBM45, RBMX2, RBPMS2, RBX1, RCL1, RDH13, REDIC1, RESF1, RFC3, RFK, RFT1, RFX7, RFXAP, RGMB, RGPD1, RGPD3, RGPD5, RGPD6, RHOD, RHOG, RHOH, RHOQ, RIDA, RIMKLB, RIMOC1, RIPK4, RIPOR2, RLF, RND1, RNF11, RNF115, RNF123, RNF126, RNF139, RNF144B, RNF20, RNF217, RNF6, ROCK1, ROCK2, ROR1, RP2, RP9, RPA1, RPAP1, RPF1, RPIA, RPL26L1, RPL30, RPL39L, RPL4, RPRD1B, RPS19, RPS24, RPS3, RRAGC, RRH, RRM2, RRP15, RRP1B, RRP9, RSKR, RSL24D1, RTCB, RTF1, RTRAF, RUFY3, RUMY1, RUNDC1, RUVBL1, RWDD2B, RYBP, RYR2, S100A10, S1PR3, SACK1F, SACK1G, SAFB2, SAP18, SASH1, SATB1, SAV1, SBF2, SBK1, SBSPON, SCAF1, SCAMP2, SCAND3, SCD, SCO1, SDC2, SDE2, SDHAF2, SDHAF3, SDHAF4, SDHB, SEC22B, SEC22C, SEC31A, SEC61B, SEC63, SEL1L3, SELENOT, SERF1A, SERINC1, SERTAD2, SESN1, SESN2, SETD4, SETX, SF3A2, SF3B1, SF3B2, SFPQ, SFRP2, SFT2D1, SGPL1, SGPP1, SGTA, SGTB, SH2B3, SH3BP1, SH3BP4, SH3RF1, SHANK2, SHB, SHCBP1, SHISAL2B, SHPK, SHROOM2, SHROOM3, SIAH2, SIK1, SIK2, SIPA1L2, SIX4, SKI, SKIC3, SLAIN2, SLC10A1, SLC20A1, SLC25A25, SLC25A26, SLC25A33, SLC25A38, SLC25A40, SLC26A2, SLC2A1, SLC2A14, SLC2A3, SLC35D4, SLC35E1, SLC35E2B, SLC35E3, SLC35G1, SLC36A4, SLC41A1, SLC44A1, SLC4A1AP, SLC5A3, SLC60A2, SLC71A1, SLC71A2, SLC7A1, SLC7A11, SLC7A14, SLC7A5, SLC7A6OS, SLU7, SMAD3, SMARCA5, SMC3, SMC5, SMC6, SMCHD1, SMCO4, SMCR8, SMG1, SMG5, SMG6, SMIM13, SMIM14, SMIM20, SMIM3, SMIM8, SMN1, SMNDC1, SMO, SMYD4, SNAP29, SNAPC1, SNAPC4, SNRNP200, SNRPA, SNRPD1, SNRPD3, SNRPN, SNURF, SNX25, SNX30, SNX8, SNX9, SOCS6, SOD1, SORL1, SOX6, SOX7, SPAG17, SPAG5, SPARC, SPART, SPATA12, SPATS1, SPC24, SPC25, SPCS2, SPCS3, SPDYA, SPDYE1, SPDYE2B, SPDYE3, SPDYE5, SPDYE6, SPDYE8, SPEN, SPINDOC, SPOPL, SPOUT1, SPPL2A, SPPL3, SPRED1, SPTLC2, SPTSSA, SQLE, SRBD1, SRD5A3, SREBF2, SREK1IP1, SRFBP1, SRGAP2C, SRP19, SRPRB, SRR, SRRM3, SRRM4, SRXN1, SSR1, ST14, ST3GAL2, ST6GALNAC2, STAMBPL1, STARD13, STARD7, STK10, STK11, STK17A, STMP1, STOX2, STPG4, STT3B, STX12, STX18, STYK1, SUCLA2, SUCLG1, SUDS3, SUPT16H, SUPT3H, SVBP, SYCP2L, SYDE2, SYN3, SYNJ2BP, TAF13, TAF2, TAF3, TAF9B, TANGO6, TASOR2, TBC1D16, TBCB, TBK1, TCP11L1, TCP11L2, TEC, TENM3, TENT5C, TERF2, TERF2IP, TET3, TEX29, TGDS, TGIF2-RAB5IF, THAP10, THAP12, THAP2, THBS4, THEMIS, TICAM2, TIGAR, TIMELESS, TIMM17A, TIMM21, TIMP3, TIPE3, TK1, TLN1, TM2D1, TM7SF3, TM9SF1, TMA16, TMCC1, TMED2, TMED6, TMEM132B, TMEM140, TMEM14A, TMEM14B, TMEM151B, TMEM167A, TMEM184C, TMEM230, TMEM243, TMEM245, TMEM63A, TMEM97, TMOD3, TMSB15B, TNFAIP8L2-SCNM1, TNFRSF10A, TNFRSF10D, TNFRSF21, TNRC6A, TOB2, TOMM20, TOMM34, TOMM7, TOMM70, TONSL, TOP2A, TOPBP1, TOR1A, TOX, TPD52, TPR, TRAM2, TRIM14, TRIM44, TRIM5, TRIM59, TRIM6-TRIM34, TRIM61, TRIM66, TRIM8, TRIOBP, TRIP11, TRIP4, TRMT5, TRMT61B, TRUB2, TSG101, TSGA10, TSHZ3, TSNAX, TSPAN12, TSR1, TSTD3P, TTC1, TTC21B, TTC23L, TTC7B, TTC9, TTF2, TTI2, TTYH3, TUBE1, TULP3, TUT1, TVP23B, TVP23C, TWF2, TXNDC12, TXNL4B, TYRO3, UAP1, UBAC1, UBASH3B, UBE2B, UBE2J1, UBE2N, UBE2Q1, UBE2T, UBE2U, UBE2V2, UBE2Z, UBFD1, UBIAD1, UBL3, UBLCP1, UBN2, UBR3, UBR4, UBTD1, UBTD2, UBXN2B, UBXN4, UGCG, ULK1, UNC119B, UNC5D, UNC79, UNK, UQCRC1, UQCRC2, URGCP-MRPS24, USF3, USO1, USP12, USP13, USP34, USP39, USP49, USP54, UTP18, VAMP3, VAMP5, VASN, VASP, VCPIP1, VMA21, VPS18, VPS33A, VPS37B, VPS4A, VRK1, VRTN, VSIG10, WASL, WBP11, WDFY3, WDR12, WDR43, WDR53, WDR70, WDR82, WEE2, WHAMM, WNT5B, WRN, WTIP, WWC2, WWP1, XKR6, XPNPEP3, XPO4, XPOT, XRCC2, XTBD1, XXYLT1, YARS1, YARS2, YBX1, YEATS2, YEATS4, YIPF4, YJEFN3, YLPM1, YWHAG, YY1, ZBED3, ZBED5, ZBTB1, ZBTB11, ZBTB2, ZBTB25, ZBTB34, ZBTB5, ZC2HC1A, ZC3H15, ZC3H3, ZC3HAV1L, ZC3HC1, ZCCHC4, ZCRB1, ZDHHC17, ZDHHC22, ZDHHC24, ZER1, ZFAND3, ZFC3H1, ZFHX2, ZFP82, ZFR, ZFTRAF1, ZHX2, ZIC5, ZMIZ1, ZMPSTE24, ZNF100, ZNF117, ZNF14, ZNF141, ZNF17, ZNF175, ZNF211, ZNF212, ZNF217, ZNF22, ZNF223, ZNF224, ZNF23, ZNF235, ZNF251, ZNF254, ZNF263, ZNF264, ZNF268, ZNF275, ZNF280B, ZNF280D, ZNF284, ZNF337, ZNF350, ZNF362, ZNF365, ZNF395, ZNF398, ZNF410, ZNF420, ZNF423, ZNF425, ZNF432, ZNF440, ZNF443, ZNF445, ZNF45, ZNF462, ZNF483, ZNF486, ZNF487, ZNF488, ZNF490, ZNF512, ZNF543, ZNF547, ZNF564, ZNF576, ZNF581, ZNF586, ZNF587B, ZNF592, ZNF595, ZNF600, ZNF609, ZNF622, ZNF627, ZNF629, ZNF649, ZNF66, ZNF660, ZNF672, ZNF675, ZNF684, ZNF69, ZNF697, ZNF699, ZNF704, ZNF709, ZNF71, ZNF710, ZNF724, ZNF730, ZNF732, ZNF737, ZNF738, ZNF749, ZNF763, ZNF765, ZNF771, ZNF773, ZNF776, ZNF782, ZNF787, ZNF8, ZNF813, ZNF814, ZNF878, ZNFX1, ZNG1E, ZNRF2, ZNRF3, ZPR1, ZRSR2, ZSCAN12, ZSCAN25, ZSWIM6, ZYX
Column: pgen.1007579.s014.xlsx-H9-Gene_Symbol

Genes (1819): AARS2, AATF, ABAT, ABCB10, ABHD13, ABHD14A-ACY1, ABHD5, ABL1, ABRAXAS2, ACAA2, ACACB, ACAD11, ACBD3, ACBD6, ACO2, ACOT12, ACOX2, ACTA2, ACTR10, ACTR5, ACYP2, ADAMTS1, ADAP1, ADAR, ADAT2, ADNP2, ADSS2, AFG3L2, AGAP5, AGAP9, AGBL3, AGGF1, AGO4, AGRN, AHCTF1, AHR, AIFM2, AIMP2, AKAP11, AKIRIN2, AKR1B1, AKR1C3, ALDOB, ALG10B, ALKBH1, ALKBH5, ALOX12, AMBN, AMER1, AMFR, AMOT, AMY2B, ANGEL1, ANKHD1-EIF4EBP3, ANKIB1, ANKRA2, ANKRD36, ANKRD36B, ANKRD40, ANKRD52, ANOS1, ANP32A, ANP32B, APC, APCDD1, APOLD1, AQR, ARF4, ARFGEF1, ARFGEF2, ARG2, ARGLU1, ARHGAP1, ARHGAP11B, ARHGAP39, ARHGEF17, ARID4B, ARIH1, ARL14EP, ARL17A, ARL17B, ARL3, ARL5A, ARL5B, ARL6IP5, ARMCX5-GPRASP2, ARPC3, ARPIN-AP3S2, ARRDC3, ASB1, ASB3, ASB7, ASF1A, ASF1B, ASMT, ASNSD1, ASXL2, ATAD5, ATG14, ATG2B, ATOX1, ATP13A3, ATP1B1, ATP5PO, ATP6V0A2, ATP6V0E1, ATP6V1B2, ATP6V1D, ATP6V1G1, ATR, ATRNL1, AUNIP, AVEN, B3GNT2, B4GALT1, B4GALT5, B9D2, BAZ1B, BBS2, BCAS2, BCCIP, BCL10, BCL2L2-PABPN1, BCL7C, BDH2, BEND3, BFAR, BICC1, BICRA, BIRC6, BLTP1, BLTP2, BLTP3A, BLZF1, BMERB1, BMI1, BMP2, BMP8A, BMPR1A, BMPR1B, BMS1, BOD1L1, BOLA2, BPNT2, BRAF, BRD10, BRIP1, BRK1, BSN, BTBD3, BUB1B, BYSL, C11orf24, C11orf58, C14orf132, C17orf75, C1S, C1orf105, C1orf21, C1orf50, C2orf42, C2orf69, C3orf38, C5orf15, C5orf34, C6orf163, C6orf62, C7orf25, C8orf44-SGK3, C8orf76, CA2, CA5B, CABLES2, CACHD1, CACNA2D1, CACNG4, CADM4, CALM2, CAMK1, CAMSAP1, CAND1, CAPN7, CAPN8, CAPZA1, CASTOR2, CBL, CBX5, CCDC127, CCDC15, CCDC167, CCDC18, CCDC181, CCDC28A, CCDC34, CCDC38, CCDC6, CCDC73, CCDC91, CCDC97, CCND1, CCND2, CCNK, CCR6, CCS, CCZ1, CD2AP, CD81, CDC123, CDC23, CDC26, CDC34, CDC37, CDC37L1, CDC40, CDC42BPB, CDC5L, CDC6, CDH8, CDIN1, CDKL5, CDO1, CDR2, CDR2L, CEBPZ, CECR2, CELF6, CELSR2, CENPF, CENPQ, CENPV, CENPW, CEP295, CEP76, CERK, CETN3, CFAP206, CFAP210, CFAP418, CFAP97, CHAF1A, CHAF1B, CHD1, CHD2, CHD7, CHD9, CHEK1, CHIC2, CHMP4B, CHRNA5, CHRNB2, CHST10, CHST3, CHST5, CHSY1, CHUK, CIC, CIP2A, CISD1, CISD2, CKAP4, CLDN1, CLDND1, CLN5, CLN8, CLNS1A, CLVS2, CMC2, CMIP, CMTM6, CMTR1, CNKSR3, CNNM4, CNOT11, CNTNAP3B, COA5, COA8, COG7, COG8, COIL, COL4A6, COMMD1, COMMD10, COMMD2, COMMD3-BMI1, COMMD5, COMMD8, COQ3, CORO2B, COX19, COX5A, COX6B1, COX6C, COXFA4, CPLANE1, CPNE3, CPOX, CPSF2, CPT2, CRAMP1, CREG1, CRIM1, CRIPT, CRISPLD1, CRKL, CRLF2, CRNKL1, CRY1, CSGALNACT2, CSNK1E, CSNK1G2, CSNK2A2, CSRP2, CSTF3, CTNND1, CTR9, CTTNBP2, CTTNBP2NL, CUEDC2, CWC15, CWF19L2, CX3CL1, CXADR, CYB5B, CYB5R4, CYP7B1, CYREN, CYSTM1, CYTH2, CYTH3, DAB2IP, DAD1, DAGLB, DARS2, DCAF12, DCAF8, DCBLD1, DCC, DCHS1, DCLK1, DCLRE1C, DCTN6, DCUN1D1, DCUN1D3, DDX18, DDX19A, DDX23, DDX27, DDX3X, DDX47, DDX50, DEGS1, DENND11, DENND2C, DENND4B, DENND6A, DENR, DERL2, DEXI, DHRS11, DHRSX, DHTKD1, DHX15, DHX32, DIP2C, DIPK1A, DIRAS2, DISP1, DISP3, DLG5, DMAC2L, DNAJA2, DNAJB11, DNAJB4, DNAJC14, DNAJC15, DNAJC25-GNG10, DNAJC3, DNAJC5, DNAJC6, DNER, DNMBP, DNTTIP1, DOCK11, DOK5, DOT1L, DPCD, DPP9, DPY19L1, DPY19L4, DPYSL3, DPYSL4, DR1, DRAXIN, DRC9, DRG1, DSCC1, DSE, DTD2, DUSP14, DUSP16, DUSP5, DUSP8, DYNC1H1, DYNC2I1, DYNC2I2, DYNLL1, DYNLT2, DYNLT2B, DYRK3, DYRK4, E2F1, E2F2, E2F7, EAPP, ECHS1, EDEM1, EEF2, EEFSEC, EEIG1, EEIG2, EFCAB14, EFCAB7, EFHB, EFNB2, EFR3A, EIF1AX, EIF2AK3, EIF2S1, EIF2S2, EIF2S3, EIF3CL, EIF4E2, EIF4EBP1, EIF4EBP2, EIF5A2, EIF5B, EIPR1, ELAPOR2, ELAVL1, ELF2, ELK4, ELL3, ELMOD2, ELOA, ELOVL2, EMC7, EMG1, ENTREP2, EP300, EPC2, EPHB3, ERCC6, ERG28, ERGIC1, ERH, ERI1, ERI2, ERN1, ERO1A, ERRFI1, ERV3-1, ESD, ESS2, ETAA1, ETV3, ETV6, EVC, EVL, EXOC3, EXT1, F2R, FAF2, FAHD2A, FAHD2B, FAM110B, FAM156B, FAM161B, FAM168B, FAM171A1, FAM174A, FAM199X, FAM217A, FAM220A, FAM222A, FAM229B, FAM53B, FAM8A1, FAR1, FAS, FASN, FASTKD5, FAT4, FBN1, FBRSL1, FBXL14, FBXL17, FBXL3, FBXL7, FBXO30, FBXO33, FBXO34, FBXO36, FBXO42, FBXO45, FBXW4, FDX1, FEM1B, FEM1C, FEZ1, FGD1, FGF18, FGF2, FH, FIGN, FKBP3, FKBP4, FLVCR1, FMNL2, FOCAD, FOXN2, FRG1, FRS3, FRZB, FSBP, FSCN1, FSIP1, FSIP2, FUCA2, FUNDC1, FUNDC2, FUT5, FUT9, FXR2, FYCO1, FYN, FZD4, FZR1, GAB2, GALK2, GALNT13, GALNT7, GAN, GAPDHS, GARRE1, GAS6, GAS7, GATAD2B, GBE1, GCA, GCN1, GCNT7, GDF5, GET3, GGA2, GGH, GID8, GINM1, GJB7, GLCCI1, GLCE, GLDC, GLO1, GLRX5, GMCL1, GMDS, GMFB, GNAI3, GNAQ, GNAZ, GNB1L, GNG5, GNL2, GNPNAT1, GNPTG, GOLGA5, GOLM1, GOLPH3, GOT1, GPAT4, GPATCH2, GPBP1L1, GPC1, GPCPD1, GPHRB, GPN2, GPR173, GPR39, GPRIN1, GREB1L, GRIP1, GRK2, GRWD1, GTF2A2, GTF2E2, GTF2F2, GTF3C6, GTPBP1, H2AC6, H2BC12, H2BC5, H6PD, HACD2, HAPSTR1, HCFC1, HCN4, HDGF, HDGFL3, HDIP1, HDLBP, HEATR1, HEATR5A, HEATR5B, HEBP1, HECA, HECTD1, HECW2, HFE, HIC2, HIF1AN, HK2, HLA-G, HMGB1, HMGXB3, HNRNPUL2, HPF1, HPRT1, HS3ST3B1, HS6ST1, HSD17B11, HSPA14, HSPA4, HTT, HUNK, HUS1, HUWE1, HVCN1, IARS2, ICE1, IDE, IER3IP1, IFNGR2, IFT140, IFT172, IGDCC3, IGFBP4, IGFBPL1, IGSF1, IL17RB, IL1A, INA, INO80C, INO80D, INTS6L, IPCEF1, IPMK, IPO13, IPO5, IPO7, IPO8, IPPK, IQGAP1, IQGAP2, IQSEC1, IQSEC3, IRS1, IRS2, ISCA1, ISOC1, ITGAE, ITM2B, JAG1, JAZF1, JOSD1, JUP, KALRN, KANSL1, KATNB1, KATNIP, KBTBD11, KBTBD2, KCMF1, KCNJ8, KCNK3, KCNMB4, KCTD5, KCTD8, KCTD9, KDM3B, KDM4D, KDM7A, KGD4, KHDC1, KHDRBS1, KIAA1143, KIAA1328, KIF11, KIF18A, KIF24, KIF5C, KIFBP, KLC1, KLC4, KLF13, KLF15, KLHDC2, KLHL11, KLHL15, KLHL23, KLHL25, KLHL26, KLHL41, KLHL42, KMT2C, KMT2D, KMT5A, KNOP1, KPNA3, KPNA5, LACTB, LACTB2, LANCL2, LAP3, LARP4B, LEFTY1, LEPROTL1, LHFPL6, LIMD1, LIMS1, LIX1L, LLGL1, LLPH, LMAN1, LMAN2, LMBRD2, LMNB2, LMTK2, LNP1, LNPEP, LONRF1, LPIN2, LPP, LRP4, LRPAP1, LRRC1, LRRC19, LRRC37B, LRRC47, LRRC49, LRRC4B, LRRC58, LRRC59, LRRC66, LRRC7, LRRC8C, LRRN1, LRRTM1, LSG1, LSM11, LSM3, LTBP1, LTN1, LTV1, LUC7L2, MACROH2A2, MAGED1, MAK16, MALSU1, MAN2A1, MANEA, MAP1A, MAP1B, MAP2K1, MAP2K2, MAP3K1, MAP3K14, MAPK1IP1L, MAPK6, MAPK8, MAPRE1, MAPRE3, MASP2, MAU2, MB21D2, MBD2, MBD5, MBLAC2, MBTPS1, MCEE, MCM3AP, MCM6, MCM9, MDFIC, MDGA2, MDN1, MEA1, MED13, MED13L, MED14, MED17, MED26, MED9, MEMO1, METAP1, METTL14, METTL21A, METTL4, MEX3A, MEX3C, MEX3D, MFAP1, MFHAS1, MGAT3, MIA3, MICALL1, MICU2, MICU3, MIDN, MIER2, MIMS2, MINDY4, MIOS, MIPEP, MIS18A, MIS18BP1, MITD1, MIX23, MLEC, MLF2, MMAA, MMADHC, MMD, MMP15, MMP16, MMP24, MMUT, MNT, MOB1A, MOB3B, MORC2, MORC3, MOSPD2, MPHOSPH10, MPHOSPH6, MPHOSPH9, MPPED2, MRC2, MRM3, MRPL1, MRPL15, MRPL19, MRPL44, MRPS23, MRPS28, MRPS31, MRPS6, MRPS9, MRTO4, MSH3, MSH4, MSI1, MSN, MTCL3, MTDH, MTF1, MTFMT, MTMR4, MTMR7, MTOR, MTSS2, MUL1, MXD4, MYCBP, MYDGF, MYH15, MYH9, MYO1E, MYOT, MZT1, N4BP1, NAA15, NAA38, NACC1, NAIP, NALF2, NAMPT, NANS, NATD1, NBPF10, NCBP1, NCBP3, NCK1, NCKAP5L, NCOA2, NCOA5, NCR3LG1, NCS1, NDC80, NDNF, NDUFA5, NDUFAB1, NDUFAF6, NDUFB9, NDUFS3, NDUFS4, NDUFS6, NDUFV2, NDUFV3, NEDD8-MDP1, NEK9, NELFB, NEXMIF, NFE2L3, NFIL3, NFYB, NHLRC2, NKAIN1, NKD1, NKIRAS1, NLGN1, NLGN2, NLK, NMT1, NOA1, NOC3L, NOM1, NOMO1, NOP58, NOP9, NOPCHAP1, NOTCH1, NOVA2, NPAT, NPIPB3, NPIPB7, NPTX2, NPTXR, NR2E1, NR2F6, NRAS, NREP, NSMCE2, NSUN3, NSUN6, NT5DC1, NT5DC3, NT5DC4, NTN1, NUAK1, NUAK2, NUCKS1, NUCLEOLIN, NUDC, NUDCD3, NUDT19, NUDT21, NUDT3, NUDT5, NUFIP1, NUP133, NUP188, NUP205, NUP210, NUP93, NUS1, NXN, OAZ2, OGFRL1, OIP5, OLFM2, ORAI1, OSBP, OSBPL11, OSBPL1A, OSER1, OTUB2, OTUD3, OTUD4, OTULIN, OTULINL, OXCT1, PA2G4, PABPC1L, PACRGL, PACSIN2, PAG1, PAIP2B, PAK1IP1, PAK2, PALB2, PAM16, PANK3, PARD6B, PARP1, PAWR, PCBD2, PCDH10, PCDH11X, PCDHA11, PCDHA12, PCDHA7, PCDHA8, PCDHA9, PCDHAC1, PCDHGA3, PCDHGA4, PCDHGA5, PCDHGA6, PCDHGA8, PCDHGA9, PCDHGB1, PCDHGB2, PCDHGB3, PCDHGB4, PCDHGB5, PCDHGC4, PCDHGC5, PCF11, PCGF2, PCIF1, PCNX2, PCNX4, PCSK7, PCYT1B, PDAP1, PDCD11, PDCD2L, PDCD7, PDCL, PDCL3, PDIA4, PDLIM1, PDPK1, PDXDC1, PDZD8, PDZRN3, PEAK1, PELI1, PELI2, PEX13, PEX3, PFDN1, PFDN2, PFDN4, PFKFB2, PGAM5, PGBD5, PGM2L1, PGRMC2, PHAX, PHB1, PHF13, PHF5A, PHLPP1, PI4K2A, PIAS4, PIGC, PIK3CA, PIK3R1, PIK3R4, PILRB, PIP4K2A, PIP4K2B, PIP4P2, PISD, PKD1L3, PKD2, PKDCC, PLAGL2, PLEKHA1, PLEKHA3, PLEKHB2, PLEKHF2, PLEKHM2, PLET1, PLGRKT, PLK1, PLPBP, PLPP3, PLXNA1, PLXNA2, PLXNB2, PMM1, PMPCB, PMS2, PNO1, PNPLA3, PNPT1, PODXL2, POLN, POLQ, POLR1A, POLR1F, POLR2A, POLR2D, POLR3A, POLR3GL, POM121, POM121C, POMGNT2, POMP, PON1, POR, POTEF, POTEI, POTEJ, POU6F1, PPA1, PPAT, PPID, PPIH, PPIL1, PPIL4, PPM1G, PPM1K, PPM1L, PPP1R15B, PPP1R2, PPP1R37, PPP2CA, PPP2CB, PPTC7, PRAG1, PRAP1, PRCC, PRDX4, PRDX6, PREP, PRKAR1A, PRKAR2B, PRKCE, PRKCI, PRKD1, PRKX, PRORP, PROSER1, PRPF19, PRPF8, PRR12, PRR14L, PRRC2B, PRSS12, PRSS23, PRTG, PSAP, PSD3, PSKH1, PSMA1, PSMB1, PSMB3, PSMD14, PSMD4, PSMD8, PSMG2, PSPC1, PSTK, PTCD1, PTCHD4, PTGFRN, PTK2B, PTP4A1, PTP4A2, PTPN4, PTPN9, PTS, PURB, PURG, PWP1, PXMP2, PYGB, QRSL1, QSER1, R3HDM1, RAB10, RAB11B, RAB11FIP3, RAB11FIP5, RAB12, RAB14, RAB1B, RAB21, RAB22A, RAB31, RAB33B, RAB39A, RAB9B, RABIF, RABL3, RAD18, RAD21, RAD52, RAI1, RALA, RANBP9, RAP2A, RAPGEF6, RARA, RASA4, RASA4B, RAVER1, RAVER2, RBAK-RBAKDN, RBBP9, RBM4, RBM45, RBMX2, RBX1, RCBTB1, RCOR1, RESF1, RFC3, RFK, RFT1, RFX4, RFXAP, RGMB, RGPD3, RGPD5, RGPD6, RGS7BP, RHEB, RHOG, RHOQ, RIDA, RIMKLA, RIMOC1, RIMS1, RIMS2, RLF, RND1, RNF103-CHMP3, RNF11, RNF115, RNF122, RNF123, RNF126, RNF139, RNF144A, RNF152, RNF180, RNF20, RNF217, RNF6, ROCK1, ROCK2, RORB, RP2, RP9, RPA1, RPA3, RPAP1, RPF1, RPIA, RPL26L1, RPL30, RPL4, RPRD1B, RPS19, RPS3, RRAGC, RRH, RRM2, RRP15, RRP1B, RSBN1L, RSKR, RSL24D1, RSPH14, RTCB, RTF1, RTRAF, RUFY3, RUMY1, RUNDC1, RUVBL1, RYBP, S1PR3, SACS, SAFB2, SALL3, SAP18, SASH1, SAV1, SBF2, SBK1, SCAMP2, SCAND3, SCD, SCN2A, SCO1, SCRT2, SDC2, SDC3, SDE2, SDHAF2, SDHAF3, SDHAF4, SDHB, SDK2, SEC22B, SEC22C, SEC31A, SEC61B, SEC63, SELENOT, SERF1A, SERINC1, SERP1, SERTAD2, SESN2, SESTD1, SETD9, SETX, SF3A2, SF3B1, SF3B2, SF3B3, SFMBT1, SFPQ, SFRP1, SFRP2, SFT2D1, SFT2D2, SGIP1, SGPL1, SGPP1, SGTA, SGTB, SH3BGRL2, SH3RF1, SHB, SHC3, SHCBP1, SHLD1, SHLD2, SHPK, SHROOM2, SIAH2, SIK2, SIPA1L3, SKI, SKIC3, SLAIN2, SLC10A1, SLC16A14, SLC16A2, SLC16A9, SLC20A1, SLC25A25, SLC25A33, SLC25A38, SLC25A40, SLC25A53, SLC26A2, SLC2A1, SLC2A12, SLC35E1, SLC35E2B, SLC35E3, SLC35F1, SLC35G1, SLC36A4, SLC41A1, SLC44A1, SLC44A2, SLC4A1AP, SLC4A5, SLC5A3, SLC60A2, SLC71A1, SLC71A2, SLC7A1, SLC7A5, SLC7A6OS, SLF1, SLU7, SMAD3, SMARCA5, SMC3, SMC5, SMC6, SMCHD1, SMCR8, SMG1, SMG5, SMG6, SMIM13, SMIM14, SMIM3, SMIM8, SMN1, SMNDC1, SMO, SMPD3, SMYD4, SNAP29, SNAPC1, SNAPC4, SND1, SNRNP200, SNRPA, SNRPD1, SNRPD3, SNRPN, SNURF, SNX9, SOCS6, SOD1, SOX7, SPAG17, SPAG5, SPARC, SPART, SPATS1, SPC24, SPC25, SPCS2, SPCS3, SPDYA, SPDYE1, SPDYE2B, SPDYE3, SPDYE5, SPDYE6, SPDYE8, SPEN, SPINDOC, SPOPL, SPPL2A, SPPL3, SPRED1, SPSB1, SPSB4, SPTLC2, SPTSSA, SQLE, SRBD1, SREBF2, SREK1IP1, SRFBP1, SRGAP2B, SRP19, SRPRB, SRR, SRRM3, SRRM4, SRSF12, SRXN1, SSR1, ST20-MTHFS, ST3GAL2, ST8SIA4, STAMBPL1, STARD13, STARD3NL, STARD7, STARD9, STK11, STK17A, STK39, STMP1, STON1-GTF2A1L, STPG4, STX12, STX18, STYK1, SUCLA2, SUCLG1, SUDS3, SUPT16H, SUPT3H, SV2C, SVBP, SVOP, SYCP2L, SYDE2, SYNJ2BP, TAF13, TAF2, TAF3, TAF9B, TARBP1, TASOR2, TBC1D12, TBC1D9, TBCB, TBK1, TBX19, TCF7L1, TEAD1, TENM3, TENM4, TENT5C, TERF2, TERF2IP, TET3, TEX29, TGDS, TGIF2-RAB5IF, THAP10, THAP12, THAP2, THAP4, THEMIS, TICAM2, TIGAR, TIMELESS, TIMM17A, TIMM21, TIMP3, TIPRL, TK1, TM2D1, TM2D3, TM7SF3, TM9SF1, TM9SF3, TMA16, TMCC1, TMED2, TMED6, TMED8, TMEFF1, TMEM14A, TMEM14B, TMEM151B, TMEM167A, TMEM170B, TMEM178B, TMEM184C, TMEM230, TMEM243, TMEM245, TMEM35A, TMEM65, TMEM91, TMEM94, TMEM97, TMOD3, TMSB15B, TMX4, TNFAIP8L2-SCNM1, TNFRSF10A, TNFRSF10D, TNFRSF21, TNKS2, TNRC6A, TNXB, TOB2, TOMM20, TOMM34, TOMM7, TOMM70, TOP2A, TOPBP1, TOR1A, TP53INP2, TPD52, TPP2, TPR, TRAM2, TRIM2, TRIM44, TRIM59, TRIM61, TRIM71, TRIM8, TRIP11, TRIP4, TRMT5, TRMT61B, TRUB2, TSG101, TSHZ1, TSNAX, TSPAN12, TSPAN13, TSR1, TSTD3P, TTC1, TTC21B, TTC23L, TTC7B, TTC9, TTI2, TTL, TTYH3, TUBE1, TULP3, TUT1, TVP23B, TVP23C, TXNDC12, TXNDC9, TXNL4B, UAP1, UBAC1, UBAP1L, UBASH3B, UBE2B, UBE2G1, UBE2J1, UBE2N, UBE2Q1, UBE2QL1, UBE2R2, UBE2T, UBE2V2, UBE2Z, UBFD1, UBIAD1, UBL3, UBLCP1, UBN2, UBR3, UBR4, UBTD2, UBXN2B, UBXN4, UGCG, ULK1, UNC119B, UNC5D, UNK, UQCC6, UQCRC1, UQCRC2, URB1, URGCP-MRPS24, USF3, USO1, USP12, USP13, USP31, USP34, USP39, USP49, UST, UTP18, UTP23, UVRAG, UVSSA, VAMP3, VASH1, VAT1L, VCPIP1, VIM, VMA21, VPS18, VPS26B, VPS33A, VPS37B, VPS4A, VRK1, WASHC2A, WASHC3, WASL, WBP11, WDFY1, WDFY3, WDR12, WDR43, WDR53, WDR82, WEE2, WHAMM, WNT5B, WRN, WTIP, WWC2, WWP1, XKR4, XKR6, XKR7, XPNPEP3, XPO5, XPOT, XRCC2, XTBD1, XXYLT1, XYLT1, YARS1, YARS2, YBX1, YEATS2, YEATS4, YIPF4, YJEFN3, YLPM1, YTHDC2, YWHAG, YY1, ZBED3, ZBED4, ZBED5, ZBTB1, ZBTB11, ZBTB2, ZBTB25, ZBTB34, ZBTB35, ZBTB5, ZC2HC1A, ZC3H15, ZC3H8, ZC3HAV1L, ZC3HC1, ZCCHC4, ZCRB1, ZDHHC17, ZDHHC24, ZER1, ZFAND3, ZFC3H1, ZFHX3, ZFP2, ZFP82, ZFR, ZFTRAF1, ZMIZ1, ZMPSTE24, ZNF100, ZNF117, ZNF14, ZNF17, ZNF175, ZNF211, ZNF212, ZNF217, ZNF22, ZNF223, ZNF224, ZNF23, ZNF230, ZNF235, ZNF251, ZNF254, ZNF263, ZNF264, ZNF268, ZNF275, ZNF280B, ZNF284, ZNF292, ZNF337, ZNF345, ZNF350, ZNF354A, ZNF362, ZNF365, ZNF395, ZNF410, ZNF420, ZNF423, ZNF432, ZNF440, ZNF443, ZNF445, ZNF45, ZNF462, ZNF483, ZNF486, ZNF490, ZNF512, ZNF516, ZNF543, ZNF547, ZNF564, ZNF576, ZNF586, ZNF587B, ZNF592, ZNF595, ZNF609, ZNF622, ZNF624, ZNF627, ZNF629, ZNF630, ZNF649, ZNF66, ZNF660, ZNF672, ZNF675, ZNF684, ZNF69, ZNF697, ZNF699, ZNF704, ZNF709, ZNF71, ZNF713, ZNF718, ZNF724, ZNF730, ZNF736, ZNF737, ZNF738, ZNF749, ZNF763, ZNF773, ZNF776, ZNF777, ZNF782, ZNF787, ZNF8, ZNF804A, ZNF814, ZNF878, ZNFX1, ZNG1E, ZNRF2, ZNRF3, ZPR1, ZRSR2, ZSCAN12, ZSCAN25, ZSWIM5, ZSWIM6, ZSWIM9
Column: pgen.1007579.s014.xlsx-FB-Gene_Symbol

Paper: PMC6110456 (part 2 of 2)
